Paper: PMC6657420 (part 7 of 7)
Gene lists read by software from the paper's tables and supplementary files (Rummagene). Names were converted to human gene symbols, whatever the organism studied; row order is not kept.

Column: Table_1.xlsx-SKCM_del-Gene
Genes (732): TMED8, NCOR1, SUMO3, MAP3K4, ALKBH5, PTGES2, BRD10, PSMD7, PIGH, REEP5, C11orf68, SAR1A, EXOSC10, TMEM41B, NCBP3, PHRF1, DDX10, DDOST, ANKRD42, ABRAXAS2, TRAPPC11, GTF3C6, PITPNB, ESD, HBS1L, CD164, TTC8, AGPAT5, FBXO30, C10orf88, CEP43, KIF13B, MGAT2, COMMD3, INPP5E, AMFR, NAA35, FAM120AOS, CHEK1, HSD17B4, WDR37, ASB6, NARS1, ATP6V1E1, POLD3, CCT5, DDX20, PPP2R2A, EHMT1, TM9SF2, DCAF12, PHF2, RB1, TMEM126A, ANKFY1, RNF145, PLGRKT, CEP104, ATP5F1C, ASH2L, GTPBP4, SEC24C, CCDC107, FHIP2A, HDAC2, POC5, SYNE1, PPP2R5C, RMDN3, TMEM242, CENPS, GOPC, SIK3, ANKRD16, PEX3, RARS2, PLA2G12A, C16orf46, MAP2K4, CCNK, VPS13D, FAM174A, MAPK9, ZW10, TIMMDC1, ARHGEF12, NFX1, NUP37, PPP6C, DLST, FIBP, SUGT1, RNF185, FBXO8, ATG5, GTF2H5, AFG1L, CCNY, TENT4A, C11orf58, ITFG1, DYNLT1, ZUP1, PPP2CB, FHIP1B, USB1, TXNDC17, DND1, GAPVD1, OPTN, FASTKD3, DHTKD1, MPC1, FUCA2, IPO5, NEIL2, JKAMP, EXOSC2, FZD3, ALG2, LBHD1, ATXN10, SRP19, CRYZL1, EIF2AK4, ATP5PB, EXD2, DHRS7B, PRPF8, HNRNPF, PARK7, HSDL1, TXNL1, C6orf120, PARP2, NSMCE4A, LRRC27, ANP32B, MPHOSPH6, PCNX4, VPS37A, DERL2, NDUFV1, CDK7, TTI2, ACAD8, RAB6A, MFN2, HAUS2, HINT3, GOLPH3, AKT1, ANAPC2, WAPL, ACIN1, TUBGCP3, ZXDC, STX8, TMEM87A, BRD8, FOCAD, LEO1, FNTB, SNAP23, ATXN2, MRPL50, PRRC2B, UBE2J1, HSBP1, ECHS1, CUL4A, FKBP3, MED27, EIF3J, SMIM8, SCAF8, TMEM250, EIF2B2, IFT54, CWC15, TIMM9, BTBD7, CHKA, MTRR, NAXD, MTHFD1, PSMD5, CCDC90B, RAD23B, GATD3, WAC, MMS22L, CAMTA1, ATP6V1D, CDC40, FAM193B, PCM1, NSUN2, CASP4, UBQLN1, CHMP5, FBH1, CES2, MCM3AP, SRRD, FAM204A, RPAP2, PREP, KPNA1, PRDM2, SNAPC3, MAD2L2, APEX1, CAAP1, GTF3C5, BNIP1, KIAA0753, DDX31, QRSL1, HMGN3, MLLT10, UHRF2, CUL2, AP4S1, DOP1A, AP1G1, TMEM11, UFSP2, API5, HIKESHI, KPNA3, C9orf40, LMBRD1, B4GALT4, ASCC3, ANAPC7, RPS6KB2, FNBP1, FANCC, VPS29, GET1, EIF4E2, PABIR1, AKIRIN2, ARCN1, SPIN1, ACOT1, CFAP298, MED10, SETD4, ZBTB25, NUP50, PSMB7, MTO1, ATG16L1, LONRF1, HNRNPK, CTR9, PPP6R3, CPSF7, ALG9, ARPC5L, CNOT1, ARF6, BRAP, EIF4G3, PDCD2, BNIP3L, BLMH, SIGMAR1, ERI1, ADCK1, MARCHF5, NOL9, PPP2CA, CIZ1, AKAP7, BCKDHB, ISCA1, EDC4, FBXO10, ZFP91, TUBGCP2, ARHGAP21, YIPF5, CCT8, RUFY1, GLG1, ABL1, CAMLG, LARP4B, MED22, PRORP, TRIM32, COG3, RTF1, CAPRIN1, ATG2B, C2CD2L, SH3GLB1, PDSS2, GINM1, LTO1, DDX50, SPOUT1, THOC5, ZBTB43, NRDE2, APTX, ACAD9, NDEL1, SART3, DHX38, TRAF6, RCOR1, RNF170, FBXO3, UBE3A, TCOF1, LARS1, SCO1, AP3B1, RGS10, SERINC1, PEX14, TPP2, FXR2, RAB1B, MPHOSPH8, APIP, XRCC3, CLTA, DMAC1, C2CD3, FKBP15, NOL6, TSLIG3B, CTNNA1, EMSY, ETF1, ATP5PF, BTF3, FDX1, GRK4, BLOC1S2, EFCAB11, NUP98, CNOT7, RPP30, TBCA, MAP3K7, RIC1, ALG8, SEC63, UBR4, UFL1, USP47, CCDC6, BAHD1, COX16, PES1, RAB14, COPB1, OTULIN, DPM2, EIF2B1, ATXN3, DRG1, TIMM10B, METTL16, ANXA11, TM2D2, FXN, BMS1, AP3M2, RPAP1, ADO, RARS1, BRD7, FBXO38, MARK2, FOXO3, MAT2B, VDAC2, PTGR1, EIF4ENIF1, DMAC2L, VTA1, DIMT1, PHAF1, ANAPC16, UBE2D3, TENT4B, PITPNA, GHITM, TGDS, ERP44, LARP1, ZNHIT6, MFAP1, COQ3, ATP6V1G1, SAAL1, ACTL6A, FAM120B, YAP1, MICU2, EI24, RPP38, HEBP2, ECPAS, RTRAF, PHF21A, ELAC2, ECD, SFR1, SLC30A5, OSBP, MNAT1, THAP12, CCDC82, INIP, BRF1, PPA1, CCNC, PROSER1, LYRM2, MTRF1L, MTHFSD, HSF2, CNEP1R1, DR1, DENND5A, FHIP2B, MRNIP, PHYH, CLINT1, ABI1, ANKRD11, TXN, TTC19, AP4B1, NDUFB6, HTT, BRF2, MSANTD2, HARBI1, SEPHS1, NHP2, ABRACL, MTPAP, FIG4, PRPSAP2, HDAC3, XPO4, MED4, BAG5, HNRNPA0, ABHD13, TMEM123, BCCIP, CDK9, MTRES1, CAMSAP1, ORC3, ENDOD1, FBXW11, SLC25A51, DNAJB11, TSPYL1, ELP4, OSGEP, N4BP1, TBC1D14, DCTN3, KATNB1, CCDC28A, CEP164, UBE2N, RBM4, EXTL3, ARL2BP, USP28, BUB3, PDCL, EMC7, ASF1A, CISD2, INTS4, DUT, KMT2A, CWF19L2, CHMP7, BLOC1S4, ATP5MG, ELP3, PPME1, REXO2, UQCRQ, HERC4, MCPH1, MRPL3, SF3A1, TXN2, BCL9L, XPO7, ARHGEF7, COX10, AHCYL1, CHCHD1, MRPL36, ZDHHC5, CDADC1, VWA8, PRR14L, MED17, HSPA14, CDC123, WDR59, RRAGA, VPS4A, B4GALT1, MCU, IGHMBP2, DNAJA2, TTC1, ICMT, BUD13, MAP1LC3B, FAM120A, GLRX3, SEC16A, NRBF2, PMPCA, NAP1L4, PSME3IP1, GOLGA7, ASCC1, COA4, SMAP1, CACUL1, INTS9, HMGXB3, NEK6, C1QBP, SZRD1, SMU1, SNX14, SLBP, MARK3, NT5DC1, TIGD6, ACAT1, RPL26L1, SYNCRIP, COG4, NDUFS4, PRDM4, RSU1, RAB24, CDC42BPB, DCLRE1C, ALAD, KCTD21, HERC2, FBXW2, AP3S1, BOD1, RAB18, ASCC2, SLC71A2, BRD3, EMC8, GLE1, RCBTB2, SAP30L, FYRD1, INTS10, ATP9B, QSOX2, VAMP3, WASHC2C, MON1B, TFDP1, CLPTM1L, COX7A2, CDPF1, FNTA, CCSER2, DCTN4, ABITRAM, CDKN2A, HINT1, OTUB1, DELE1, WDR25, DNAJC11, ALKBH3, INTS12, NUMA1, ERICH1, RNF38, ERLIN2, YWHAE, COPS7B, CNTROB, ERG28, BLOC1S6, CLNS1A, TIMM21, RDH11, MED23, ERCC5, MAPDA, RTCB, MED7, MACROH2A1, DNAJC9, ISY1, RBM17, FYN, NDUFAF4, AP5M1, ANXA7, CSNK1A1, RABGAP1, ATPAF2, DNTTIP2, COPS3, FAM229B, FADD, RASA3, XTBD1, DPF2, ANAPC15, ACTR1A, TBC1D10A, MRPS27, AQR, INTS6, CDC37L1, PSMA1, DCAF10, CTTN, ECHDC1, PELP1, TNKS, AASDHPPT, NDUFA12, ZNF622, CLN8, COQ6, MCMBP, CSTF2T, ARMC2, CDK5RAP2, TBPL1, ANKHD1-EIF4EBP3, SPCS2, UBE2R2, DCTN6, RCL1, ARFGAP2, GOSR1, MAPKAP1, AKIP1, BTBD10, C1orf174, SPART, GABARAPL2, ATMIN, RNGTT, FTO, ACADVL, TEFM, ARMC8, SPRYD7, VPS35, EIF3D, SMG6, STRIP1, RWDD1, ZBTB24, LRSAM1, SUPV3L1, KLHL9, ZNF410, PAFAH1B1, BICD2, ANAPC5, CEPT1, VTI1A, RNF141, HDDC2, GTF2H1, ZC3H18, IFNGR1, ACTR10, FAF2, UBE4A, PNRC1, PLAA, CLP1, SLC9D1, NFRKB, CYB5B, KDM2A, MEN1, DCTD, CEP57, FANCG, ANKRD49, DROSHA, KATNA1, VPS39, BBS2, PRRC1, UBAC2, CISD1, PRCP, PAIP2, RABL6, MTMR9, DHX29, RWDD3, DCUN1D5, ABCD4, DCAF5, LTV1, COG8, CAPZA1, ADK

Column: Table_1.xlsx-STAD_mut-Gene
Genes (1173): HDLBP, PLEC, APOB, TUBGCP6, YLPM1, COL5A3, PCDHB5, DDX54, MYH3, CIC, INPPL1, CYP7B1, LINGO2, DISP2, TNR, GPR158, DEPDC5, CADM1, RICTOR, CTNNA3, GREB1, DLG5, ITPR3, TRIP12, PNPLA7, CSMD1, ANOS1, NCKAP5, SBF1, KDM5A, OGDHL, SCAND3, FMN2, HECW2, DOP1B, MED12L, GNAZ, LAMC1, EPPK1, CDH20, GRIA1, KDM3B, SPTBN2, OBSCN, TDRD6, ARHGEF11, MYO5A, CHST1, CFAP61, ADCY10, DCLK1, PCDHGA12, ZSCAN18, MARF1, SOHLH2, PTPN13, PRRC2B, KIDINS220, SLC4A10, SLC4A3, KCNQ5, PTK2B, PTPRT, F8, SMARCA2, ASCC3, NCAN, TIAM2, OPLAH, PLXNA4, COL6A6, ZNF142, ADAMTSL3, PLXNA2, UNC5D, PRPF8, FBXL7, FBXW7, TRRAP, SETX, DYNC2H1, RGS22, HLA-A, CACNA1D, SEMA5B, MYO15A, SZT2, FAT4, EGFR, ZC3H4, CACNA1H, CEP250, COL2A1, EVPL, PCDHB9, ANK3, TNC, DMBT1, LAMA5, DNAH8, CR2, ABCA5, LRRC4B, KIF13A, ITPR1, BCL9L, MYBBP1A, VPS13A, NLRX1, CTNND1, BSN, ADAMTS16, MEGF8, PRG4, MBD6, ALMS1, MYH2, ZNF423, TNKS, ELAPOR2, FRMD4A, ARPP21, PCNX1, SRCAP, BRD1, SCN11A, PCDH19, LAMA2, CCNB3, EP400, PAPPA2, TRPM3, MLXIPL, HSPG2, PTPRM, CILP2, MMP16, KIF2B, DRC7, MYH9, ALPK2, LAMA4, CEMIP, CFAP65, COL4A4, COL4A1, FBN1, DCAF12L2, TNS1, CNGA4, ZNF638, CYLC1, LAMC3, OCA2, THOC2, MUC17, ELOA2, NSD3, TMEM132D, ARFGEF2, EPB41L3, PCDHGA8, AKAP9, CAMTA1, GRM5, CUL7, ATP1A4, ZZEF1, MTCL3, PCDH17, MYH7, ZNFX1, MKRN3, RXFP3, CNTN4, PLEKHA6, ARID2, PPL, FOCAD, VIRMA, UNC79, WDFY3, TENM2, NAV2, UNC5C, DIP2C, BCOR, ADAMTS12, ATXN2L, KCNH7, TRPM1, ZNF521, STAB2, SPTB, MACF1, PTPRZ1, ATP1A3, CSPG4, SEMA5A, DOCK1, MROH5, DOCK3, FAM135B, TET3, CNGB3, DIDO1, CHD5, FRAS1, DDI1, ZDBF2, CTNND2, PTPRC, PCDHA2, EYS, COL11A2, NEXMIF, GRM1, MYO1F, CNTLN, BLTP1, NAV1, SALL1, TTC3, BOD1L1, NSD1, BLTP2, ATP6V1B1, PCDHB12, IBTK, ADNP, SPART, KAT6A, AGAP1, TLL1, WDR90, NLRC5, RHOA, SIPA1L1, TRPC5, EPHA5, PKHD1, JAKMIP1, PCDHB15, HFM1, ZNF347, MTUS2, LRIG1, PREX2, UTRN, FAT1, PCDH9, MIA3, CHD6, CACNA1E, POLR2A, TRIM71, ADGRL2, CREBBP, KCNJ3, RALGAPB, ERBB4, ATAD2, ASPM, SCLT1, NID1, CD4, LCT, PCLO, CDHR2, ANKRD11, TULP4, ARHGEF15, AMBRA1, RSF1, ABCA10, CDH8, ABCC12, SIPA1L3, NIN, DCAF12L1, PTPRN2, COL15A1, CAMTA2, ITGAL, NEBL, PLXNB1, FAM184A, PKHD1L1, DNAH1, TRPS1, KCNH5, HECTD1, ABCB4, DLEC1, PLXNC1, UPF2, ATR, KLF3, ATP10D, TNRC6A, ACACB, ZMYM4, TLR4, SULF1, ADGRV1, ITGA7, PDE10A, GRM8, PIK3CG, SACS, LYST, SLC12A7, NCOR2, RBM6, THSD7B, APC, ASXL3, TLN1, HIC2, GABBR1, NOTCH1, PKD1L1, DOCK11, PTPRU, RYR3, ASAP1, CUL1, PCDHB14, NIPBL, CELSR2, NUP98, AFDN, TRANK1, SAMD9L, RIMS2, COL27A1, KLHL14, ARID1A, RUSC2, ABCC9, NUP214, CHD7, CCDC40, NCAM2, ZNF366, SCAF4, KSR2, DNMBP, DSCAM, PCDHA7, ABCA3, NINL, GRM2, MINAR1, PCDHA12, BAZ2B, TECTA, ZFHX3, CPS1, ST6GAL2, TOGARAM1, PHF3, MYO18B, AFF2, BTBD7, FLG, HYDIN, UNC13B, CR1, PIK3C2B, BCHE, PEG3, RIMBP2, MYOM2, MAGI2, TRERF1, KAT6B, GRIA2, CPXM2, EIF5B, ATP10A, EVC, ARFGEF3, DMXL2, TNXB, PCDH10, ZC3H13, PLOD3, ABCB1, TACC2, SPEN, BRCA2, ACACA, IRS4, ATP2B2, KCNA5, DLG2, PCDHAC1, ADAMTS1, RYR1, ZNF648, WDR7, PKDREJ, DSP, UNC13A, CNTNAP2, MTUS1, AFF3, KCNMA1, GRID2, BRAF, FANCM, FAM47C, PRKCE, NUP205, VPS13C, RELN, XAB2, DCHS2, BOC, UNC13C, PTEN, BRD3, CNTNAP1, ANK2, EYA1, ZNF536, NUP188, DOCK5, MCM3AP, NFASC, AUTS2, KDM5B, ATP8B3, THSD1, DNAH3, DYNC1H1, DOP1A, IQGAP1, FRMPD2, SCN2A, DLGAP4, PLD1, IGSF10, SCRIB, PREPL, DISP3, NRXN3, RP1L1, RNF145, PPP2R3B, SIPA1L2, XIRP1, SORCS1, POM121L12, NID2, ABCA13, ZFAT, PDE4DIP, MAP2K7, SND1, ABCA2, MYH14, MYO7A, GRIN2B, ADAMTS18, ZFC3H1, HDAC4, ASTN2, MUC16, PHLDB1, NOL6, ADCY8, KDM2B, MUC2, ICE1, WDTC1, PLXNB2, XRN1, IGF2R, ITGB4, DNAH9, EPHA3, CDH18, PLCG1, LRP4, DMD, FREM2, CNTN5, TUSC3, ATM, GLI3, PLXNA1, TAF1L, IRX6, WNK4, SETD2, HCN1, KATNIP, SVEP1, SHANK2, PCDHGA7, ELMO1, MYH6, ABCA12, DUOX1, BNC2, CACNA1B, CPAMD8, CARMIL3, SPTBN5, LRRC7, MUC5B, MYCBP2, PCDHGB3, TLN2, DOCK2, ARFGEF1, TSHZ3, SI, NRK, THSD7A, EPHA2, HSPA12A, BCL9, NBAS, PXDN, RNF43, ABCC8, VPS13D, CFH, ADGRL3, POSTN, SVIL, ARHGAP33, CNOT1, ATRX, POGZ, FILIP1L, JARID2, CDH10, ARID1B, AEBP1, SPATA31D1, FLG2, PPFIA2, EYA4, JCAD, RABGAP1, C2CD3, BCL11A, SALL3, PARD3B, GOLGB1, DZIP1L, ERBB3, SEC16A, ELFN2, KIAA1217, WNK1, TEX15, POLQ, SPTBN1, PRKD1, FN1, LRFN3, MICAL3, BDP1, GNAS, DENND3, NBEAL2, FREM1, AXIN2, HMCN1, ROR2, MAN2B1, KRT73, EP300, CRB1, PCNX2, JMJD1C, FLNB, ADAMTS5, FLRT2, CDC14A, FRY, KMT2B, CAMSAP1, CARD11, CECR2, PRRC2A, ITSN2, ZNF804A, SYCP2, AHNAK2, LARP4B, PCDHGC5, HRNR, CYLD, ADGRB3, SYNE1, TPTE, RASA1, MTCL1, ZEB1, CEP192, DNAH10, MGA, NUAK1, DPP6, CASKIN1, CD163L1, CDK5RAP2, SAMD9, GRIP1, ABCC4, FHDC1, LAMA1, PRDM2, KCNT2, WDR33, TNS3, STAB1, PCDHGA5, SLIT2, HCFC1, DNAH11, XIRP2, VWF, SORCS3, ERICH3, DAGLA, ADAMTSL4, PTPN23, PCDH15, CNTN3, LRRK2, SPTBN4, MYH7B, RERE, ZNF804B, ATF7IP, HECW1, KCNH1, B2M, FBN3, MYO3A, PGM5, ZNF292, PCDHB7, LRP1B, DNAH7, TLE2, TEX14, SPTAN1, ATP2A1, CTNNA2, PLEKHA5, ULK1, MYLK, SSH2, OSBPL6, TMEM94, ZNF217, XYLT2, PTCH1, FSHR, CPLANE1, TTLL5, COL11A1, HIVEP3, SMARCA4, HERC1, MYO10, PCDHA11, MAP3K4, MYH15, POLR3A, LPA, PTPRG, DSCAML1, UBR4, F13B, PCDHB3, PAMR1, NRXN2, PCNT, TIE1, GRIN2A, RTTN, DNAH17, TNNI3K, TENM1, CLIP1, TAOK2, C3, MSR1, NAALADL2, ZNF407, F5, NALCN, CCAR2, KCNU1, RP1, SORL1, AKAP13, GPC5, AKAP6, EXO1, TRPC4, ADCY2, ROBO2, GLI1, ZFHX4, NAV3, SATB1, BRINP3, PKD1L2, MYH10, SLC32A1, WWC3, SLCO5A1, RAI1, SYNJ2, PSME4, FCGBP, PDZD2, COL20A1, COL5A1, ZAN, PLEKHG1, PTPRD, COL7A1, LAMA3, OR5M3, PCDHB8, NCAPD3, KCNQ2, SBNO1, VARS1, THBS1, PRDM9, ADAMTSL1, MADD, AXL, CDH2, REV3L, PCDHA13, DHX36, ANK1, CDH11, TRIM9, CASP8, STAG1, DST, CENPF, BMPR2, SLITRK5, MYOM3, SOS2, SPEG, KRAS, LATS1, TENM4, MDN1, PRKCG, ADAMTS9, GBF1, PCDHA3, MAGEC1, CUL9, FLNC, KIF16B, TIAM1, NCOA2, INTS3, PTPRS, HUWE1, ATP8B1, PPP1R3A, GTF3C1, HEATR1, CDK12, MKI67, ITPR2, NWD1, ZEB2, SLC45A4, KCNH8, TENM3, ZBTB20, ANKRD17, NTNG1, ROCK1, MDC1, FASN, ABTB3, PTPRJ, KMT2C, IFT122, SLC9A4, SIGLEC1, KALRN, SLCO6A1, L1CAM, GPATCH8, SLC9C2, LRP2, DNAH5, ST18, ADGRG4, CHRM2, WDR49, CDH9, SCN3A, SEMA6A, PCDHB11, ARHGEF17, CACNA1G, TMEM132E, ZNF626, SLC26A7, ZFP64, CDC42BPB, A2M, LRBA, CUBN, PTPRB, ERCC5, NLGN1, MUC4, RANBP2, COL12A1, MYH4, PREX1, PRKDC, EVC2, IGSF1, MPDZ, MED13L, JHY, SLC12A1, MROH2B, RIF1, SRRM2, LRRK1, VCAN, KLHL4, TSPOAP1, SEMA6D, MYO9A, SCN10A, KCNN2, TJP1, NF1, HIVEP2, MAP2, PCDH7, NLGN4X, USP31, FAM193A, ZNF43, ZNF236, TTN, GRM7, MYO16, SLX4, LRP1, MAP1B, LRP12, ITIH5, DSEL, MAN2B2, WDR62, RBM47, ZBBX, CTNNB1, THBS2, ARHGAP35, MYO5C, TPR, AMPD3, ROS1, FZD10, INVS, NRXN1, ZNF516, TNN, ACTN2, ANKRD50, AKNAD1, FLNA, NOS1, FHOD3, ASH1L, PIK3CA, GCN1, SHANK1, PXDNL, SLITRK6, LRRN3, MYH1, ROBO1, NLRP9, ZNF831, USP34, PCDHAC2, EPHA6, DOCK10, CUX2, LTBP3, SETD1A, DLGAP3, VPS13B, BRINP1, MAP7D3, MYOF, GOLGA3, FRYL, SCN4A, PCDHB6, EIF4G1, TBC1D9B, CELSR3, PAPPA, GRIK2, PCNX3, PRAG1, GALNT17, KMT2A, PGR, ZNF676, DYSF, BIRC6, C2orf42, CHPF2, AHNAK, TEP1, LRP5, CHD3, TRIOBP, SETDB1, SPTA1, DCHS1, ATP12A, LAMB2, NPAP1, CUX1, CDH4, FER1L6, TPO, SAGE1, CTTNBP2, CNOT12, TRPA1, CACNA1C, KIF1B, ACAD10, PCDHA6, COL22A1, POLE, HELZ2, MAGEC3, E2F7, VPS9D1, KIF21B, ZNF646, TRIML2, TP53BP1, SALL4, CEP162, CDC5L, SCN1A, OTOF, SNTG1, OBSL1, POP1, CPSF1, CSMD3, NOTCH3, ADGRL4, HERC2, GATA3, AQR, ADNP2, SP100, CDH1, MXRA5, PSD, FSTL5, ZBTB16, EDNRB, GRIK3, ZNF99, COL14A1, KIF26B, ZNF208, BCORL1, CNTN6, CHD8, LAMB3, HTT, FAT2, PDCD11, CNTNAP5, CTCF, USF3, LRRIQ1, PBRM1, HIVEP1, ANKRD30A, EGFLAM, SLITRK1, UBR5, SMAD4, PRDM16, PCDHGA6, NFATC2, TRIO, GRID1, SYNE2, CMYA5, GSE1, COL1A2, GRM3, LRFN5, ATP4A, EPHA4, FAT3, PKD1, PRUNE2, FBLN2, SOX7, NCOR1, NCOA3, USH2A, PDE3B, LTBP1, KCNB2, TCHH, MSH6, DMXL1, SMG1, PLXNA3, MYH11, PAX6, BPTF, KIAA1549, PCDH18, PDZRN3, SPHKAP, MUC6, ATP2B3, CHD9, FCRL3, GPR179, DCC, PCDHA1, CDH23, DLC1, PLCB1, RHOBTB2, NFATC4, CSMD2, SIK3, DOCK4, PCDH8, ARHGAP5, MYH13, TMPRSS15, TG, NR3C2, CACNA1A, KCNK9, ZNF462, SPTY2D1, CAD, DNAH2, NBEA, XPO7, PCDHA8, NEB, SCN9A, NRIP1, NCOA6, LMAN1, SPEF2, SBF2, BRWD1, NOTCH2, MYT1, RYR2, CASS4, UTP20, LAMB4, NSD2, DOCK7, COL5A2, HECTD4, FLT4, WNK3, NELL1, AKAP12, TET1, ABCB5, DOCK9, CASZ1, FILIP1, CHD4, MYH8, ACAN, TSHZ2, SCN5A, DUOX2, CIT, ZMIZ1, TP53, IMPG2, MAP1A, RIMS1, SPAG17, ATXN1, NRG1, MED13, ABCA4, ATP8B4, COL6A3, ZNF106, NUMA1, FBN2, COL6A2, SF3B2, NUP210, CABIN1, IRX1, AGL, KMT2D, KMT2E, CCDC80, SLITRK2, USP9X, SETBP1, ADGRL1, CARMIL2, ZC3H18, ZBTB38, RBM33, TANC1, RNF213, DISP1, ARHGEF10L, PCDH20, CACNA2D3, MIDEAS, SUPT6H, MTOR, CNTN1, SHOC1, IRS1, CSRNP3, ADAMTS10, RGS12, EPHB1, EIF4G3, PCDH11X, CDH12, ADGRB1, SH3TC1, CELSR1, CCDC88A, SDK1, CPAP, TRPM6

Column: Table_1.xlsx-STAD_amp-Gene
Genes (275): MTG2, IFT52, EMC2, LRATD2, POLR2K, RRBP1, TJAP1, CHCHD7, EBAG9, RRS1, TTI1, ENTPD6, COG3, FOXA2, ELF1, MTBP, RPN2, GID8, ATP9A, VPS36, EIF2S2, NGRN, PLOD3, EIF3B, ARFGEF1, NAXD, INTS6, MRGBP, ATP6V1C1, PTDSS1, CRLS1, MAGEF1, AZIN1, ZNF639, SLC12A9, ENY2, ADRM1, TPP2, VIRMA, C8orf76, CBFA2T2, NDUFAF5, GMEB2, PTK2, TBCCD1, RNF114, ZNF3, GRHL2, UQCC1, FKBP1A, CLPTM1L, ABHD13, PABPC1, MTRR, GOLPH3, EIF3H, INTS15, NCOA6, PPFIA1, POP4, ZNF622, CPNE1, UFM1, E2F1, ZNF706, NEK3, CDC5L, CHRAC1, PSMD3, NDUFAF6, DVL3, AAR2, ARMC10, SUMF2, CTTN, PHF20L1, PIGT, MED24, BPNT2, AURKA, MAL2, STK24, GPALPP1, OTUD6B, COX19, ERI1, NELFCD, DCUN1D1, OSGIN2, COMMD7, DNAJC2, PINX1, CTNNBL1, RAD54B, ZNF133, NXT1, MTMR9, MIEN1, WIPI2, DSCC1, MRPS28, NOL4L, SNRPB, TYW2, SERINC3, RRP36, WIPF2, MFN1, MRPS10, STK4, WASHC5, CASC3, SNRPB2, C19orf12, COPS5, PUF60, CUL4A, YTHDF1, UTP23, STARD3, CPSF4, PEDS1, NSMCE2, PABPC1L, PAIP1, CHD7, ACOT8, RAB5IF, PROSER1, FAM91A1, HMGB1, MRPS31, TMTC4, ACTR5, NUP42, ZFP64, CYC1, SPATA25, MGME1, ERGIC3, ARHGEF7, ZC3H3, ATAD2, NIPBL, SPIDR, DROSHA, UBE2V1, PDRG1, TPX2, HGH1, CSE1L, MED20, PYCR3, FAM220A, TOP1, FAM185A, THEM6, CSNK2A1, MRM2, GTPBP10, BRAT1, UBR5, SRC, GNB2, GZF1, RIMOC1, AP5S1, SAMD12, SMURF1, MTUS1, XPO5, TOP1MT, RAE1, SENP2, POLR3F, NSFL1C, CRNKL1, XRN2, ICA1, ZFAND1, ELOC, SLC9A8, SLC35H1, DNAJC21, DSN1, ARPC1A, GTPBP2, CPNE3, DNAAF5, PFDN4, ATP6V1H, ARFGAP1, TNKS, NDUFB9, MAVS, DDX27, RAB22A, URI1, AP4M1, MIB1, ANKEF1, PGAP3, PRKRIP1, ESCO1, OSER1, USPL1, PDS5B, ABCF3, PRKCI, STK3, ADNP, CYRIB, BLCAP, MED30, YTHDF3, RIDA, VPS50, OSBPL2, ZNF217, HUS1, ANKRD46, ABHD12, MTFR1, RINT1, TMEM184A, RMC1, WDR70, DDRGK1, MED4, AP5Z1, TERF1, ASXL1, NEIL2, EIF2AK1, ZSCAN25, APMAP, PDAP1, ALG5, OSBPL3, PIGU, TUBGCP3, KAT14, RBM48, GINS1, ORC5, MRPL13, AGPAT5, ARMC1, EDEM2, MYNN, CDK5RAP1, AP3S2, NCOA5, NUFIP1, MTERF3, AHCY, ANKIB1, GTF2F2, SLC25A13, NFS1, TMEM230, SACK1H, PSMF1, NDRG3, ZDHHC4, CEP250, MCM4, SPATA2, PEX2, FXR1, DCAF13, DPM1, ARFGEF2, STAU2, TM9SF4

Column: Table_1.xlsx-STAD_del-Gene
Genes (130): LYSMD3, IRF2, MTUS1, WDR7, PELO, ELP3, BTF3, FHIP2B, ZNF24, MRPS27, ATP6V1B2, ANKFY1, ELAC1, PPP2R2A, C18orf32, ATAD1, TIMM21, AP3B1, UBE2G1, ALKBH5, UHRF2, ATG12, CAAP1, CXXC1, RPRD1A, MTAP, PUM3, NDUFV3, PTEN, NDUFS4, ADPRM, TPGS2, USP16, KDSR, TXNL1, EPG5, UFSP2, UBE2G2, AGPAT5, SNX2, ZNF18, DCTN6, ATP9B, ME2, PIK3C3, PSIP1, KCTD9, ERICH1, YTHDC2, RANBP6, CTNNA1, GPBP1, HDHD2, MTMR9, ASAH1, FBXL17, PTGR3, METTL16, TTI2, SPCS3, TRAPPC11, SLC25A46, INTS10, SMG6, DTWD2, TXNDC15, ATP5F1A, DCTD, CDKN2AIP, EEF2, CNOT7, AK3, ERI1, KLHL9, FECH, XPO7, PLGRKT, VPS26C, MCPH1, WRN, RABEP1, RRAGA, RIC1, AKAP10, FBXO8, TRAPPC8, ZCCHC2, CDC37L1, GALNT1, ELP2, PJA2, CERT1, COPS3, GATD3, DYM, RIOK2, MEX3C, PHAX, KIAA1328, ZSCAN30, SH2D4A, TNKS, DMAC1, PINX1, RCL1, SMAD2, GID4, TRIM35, ARK2N, SMAD4, REEP5, ZNF236, SMARCA2, CAMTA2, NEIL2, ADAM9, CCDC25, PAFAH1B1, MBP, SARAF, DHX29, CAST, FEM1C, FOCAD, INTS9, PIAS2, C2CD2, POFUT3, BIN3, MAP2K4

Column: Table_1.xlsx-TGCT_mut-Gene
Genes (14): MUC2, CELSR1, TTN, TVP23C, CDC27, PLEC, KIT, MUC6, NBPF10, OBSCN, KRAS, MUC4, ANKLE1, LAMA5

Column: Table_1.xlsx-TGCT_amp-Gene
Genes (76): RHNO1, MCM3AP, PCM1, PTPN12, FAM220A, MCPH1, AP4M1, ATN1, RASSF8, MAF1, IFRD1, FERRY3, CMAS, AZIN1, BRF2, ANLN, ZNF107, MALSU1, ANKIB1, ZC3H3, TMEM165, EIF3H, CHAF1B, MIOS, ZC2HC1A, ARFGEF1, ETV1, CNOT7, BAZ1B, LYPLA1, INTS10, PEX2, APOLD1, SCAF4, TUSC3, TMEM68, AEBP2, BAIAP2L1, ARMC1, ZNF277, ZNF273, TSPAN9, DBF4, TAS2R31, CHIC2, CDCA2, SLC2A3, RPL7, CBLL1, LRRCC1, MEPCE, KRAS, BET1, CHRAC1, EIF3E, ALKBH4, AVL9, ERI1, EPS8, ARHGEF10, DCTN6, RB1CC1, EXOC1, PRB3, ZNF212, CIBAR1, BPNT2, AP3M2, GGH, DNM1L, DDX11, BRAT1, ATP6V1C1, COA1, MPLKIP, NDUFAF6

Column: Table_1.xlsx-TGCT_del-Gene
Genes (15): BUD13, KBTBD3, PRCP, ALG9, BIRC2, DDX10, NRGN, ARCN1, ACAT1, ANKRD42, ANKRD49, EED, ACAD8, TUBGCP2, GRAMD1B

Column: Table_1.xlsx-THYM_del-Gene
Genes (13): ST13, MYLK4, AGPAT4, ATMIN, SMIM13, GGA1, SUPT3H, BTN2A1, CADPS, CEP15, ADTRP, DNAJA2, CDRT4
